Source: Rummagene, which extracts columns of genes from supplementary tables. Genes are given as human symbols even where the study used another organism, and not in the table's order.

Genes (10): IGFBP6 IGFBP4 IGFBP5 IGFBP3 TMEM219 GAPDH MMP2 IGFBP7 IGFBP2 IGFBP1
Column: v1.xml-Table_2-Genes

Paper: PMC13602725
